Paper: PMC11034848
Source: Rummagene, which extracts columns of genes from supplementary tables. Genes are given as human symbols even where the study used another organism, and not in the table's order.

Column: v1.xml-Table_1-Orientation
Genes (5): BGLAP, GAPDH, PECAM1, RUNX2, SPP1
